Source: Rummagene, which extracts columns of genes from supplementary tables. Genes are given as human symbols even where the study used another organism, and not in the table's order.

Genes (8): F8, F10, F7, F2, F5, ATP5PF, F3, F9
Column: fpubh-11-1261132.nxml-Table_5-Interviewee

Paper: PMC10796711
